Paper: PMC9618568 (part 21 of 47)
Source: Rummagene, which extracts columns of genes from supplementary tables. Genes are given as human symbols even where the study used another organism, and not in the table's order.

Column: 41467_2022_34255_MOESM7_ESM.xlsx-LEUK-gene
Caption: based on unsupervised clustering and gene activities of lineage markers (Fig. 2b–d, Supplementary Data **4**)  Supplementary Data 4
Genes (1847): PDIA6, MECOM, FAM234A, SLC46A3, LCORL, ARHGEF16, TNFRSF10D, IL17RD, MBD6, CCT3, COL4A1, MT1G, PLCG1, RAPGEF1, CBLB, ZRANB3, DUSP10, ARFIP1, SNAPC1, MRPL51, BTN2A1, MACIR, SYCE3, KLF13, SCLY, PTGER4, WNT8B, PPA2, S100A11, ARRB2, AQP11, SLC43A2, WIPF1, DIMT1, GLS, BRK1, TGIF1, GPI, INO80, RGS12, POLR1G, NEDD4L, FURIN, ERV3-1, SHH, GLIS2, KCTD1, CMIP, AK6, GPSM3, ATXN7L3, SFMBT2, CAT, SP1, VASP, DDI2, YTHDF3, TSPAN9, ETV6, GALNT18, EGR1, EIF1, KLHL22, NFATC3, L3MBTL3, SLC25A25, NUAK2, PABPC1, RPL34, ANXA5, CYS1, PGP, TRIM52, SNN, SP4, LAMA5, RBM26, PMPCB, ST20-MTHFS, UBTD2, MROH1, TEX2, EED, SPECC1L, RRAGC, ATP6AP1, TMEM243, PLAGL1, C6orf136, CREG1, C11orf91, CDC42SE1, MLXIPL, CAPN7, MAL, ADAM11, CD99, OVOL1, PIK3IP1, KRAS, TNPO1, NR1H3, FOXK2, BCOR, LMAN2L, CXorf38, ASAH1, WDR41, SUMO3, QKI, THY1, EDF1, NUMA1, ANKRD11, PIK3R1, CAAP1, EGR3, SETBP1, ZFP28, GOLPH3, CCSAP, DUS3L, CTSB, NOLC1, PAQR4, SLC9A3, LYRM1, INIP, POGK, ZNF276, ARHGEF10L, ETNK2, INSIG2, C22orf39, ALMS1, PTDSS1, MAP1A, TMEM86A, TTBK2, SSR1, LARP4, ZC3H15, BAZ2B, ELOF1, FUZ, COMMD3, UBA5, ABHD14A-ACY1, HEY1, MLF1, MSL1, AP4B1, RPRD2, TMEM230, TMEM129, TNS1, NAAA, TPM1, PRKD3, FDPS, PCBP1, TRAPPC2L, PREX1, ZRANB1, CFAP97, MACC1, ARMC1, TNK2, BCAM, LNX1, HPN, SMURF2, IRF2BP2, VAV2, ZNF414, ZMIZ1, PCK1, LDHA, PHF8, REV3L, CEBPA, BAG2, POGLUT3, SLC25A16, CCND1, DDA1, TFAM, RPL14, INTS11, SMG1, G6PC3, ACOXL, AIMP1, SEMA4A, PRKCH, STK24, CRYL1, ZNRF3, TNFRSF14, PPP1R9B, HDDC3, BTBD2, PALLD, STAT3, DYRK1A, DCAF13, TNS2, RIPOR3, BPHL, PSMD1, NDRG1, CNTD1, CARD10, SDR39U1, CLDN23, LRPAP1, IDE, PDE7A, CGRRF1, KIF11, CLP1, ARHGAP24, TBC1D10A, TIMM13, TCP11L1, FSD1L, MLST8, TNNI1, MAX, STARD8, HP1BP3, CADPS2, ALDH3B1, COG1, PRPS1, CLK1, SLC25A10, ZNF558, PEF1, ZNF862, SLC6A6, MIGA2, ITGB2, PSMB8, RASSF1, CASP3, FGD2, ZNF33B, FAM53B, MGLL, TYW1B, LIMD1, ADAT1, FAM90A26, ARID5B, PARK7, BUB3, CEP70, HGS, PRKACA, CLUL1, GPR180, CCNT2, HNF1B, ARL16, DECR1, PRMT2IP, ITGAV, EIF2B4, ACSL4, TBC1D22B, CNPY3, EMP3, SPATA6, LDLRAD4, SAXO4, H6PD, HIP1R, MYADM, SCAF4, ANPEP, CSRP2, UCP2, HOXD10, BORA, ALDH4A1, TOP3A, HDAC5, SUSD6, EP300, GCNT2, STAU1, EFCAB13, TGOLN2, TYK2, MRTFA, KLHL27, STXBP5, KLF16, TIMP2, VPS52, NPTN, ITPR1, GALNT14, BCAS1, PRKCI, MAGI3, LETM2, PDAP1, RFWD3, TMEM160, SEC62, FSAF1, C2orf42, ARHGAP17, CEBPB, GULP1, RSPH3, HOOK2, PTPN1, ANAPC5, RC3H1, TUBB2B, VAPB, BRSK2, ATG16L2, IL6ST, MEMO1, TANC1, RALA, QTGAL, RPS13, RAB8A, RALBP1, VDAC1, SAFB, POFUT2, TBC1D2B, DEPDC5, SYTL2, AFAP1L1, GLUL, PPP1R7, INPP5K, PRMT9, OGFRL1, ADRA1B, MEIG1, IRF5, HOXD3, TBC1D23, OSBPL6, ME2, ZNF93, SRCAP, MICOS13, IDI1, TUBA1B, AUTS2, TIMMDC1, DEDD, HACL1, FAR1, PFKFB2, ZNF225, GMDS, ASXL2, ARHGAP22, TREX1, EIF4B, TIPE1, PPM1F, COPS4, KLF2, KCNJ2, TRIM26, SPPL2A, PDXK, ZNHIT6, CCNJ, ATXN7L3B, MYO5B, SBNO2, INSR, TNKS, FGFR2, SEC23A, DLG3, PLEKHA2, SERTAD1, COQ10B, RUVBL1, MACROD2, AMZ2, GOPC, CPSF6, TESK1, FYTTD1, STYX, RNF152, CDK8, RP2, C2CD4D, IFT27, GOLGA1, NNT, ZNF787, LMBRD1, ANKRD13D, DOLPP1, ERGIC1, ZNF688, MICU1, SVIP, CCNG1, BRD2, MICA, CD164, ARSB, ESRP1, LRPPRC, DCTN2, ALAS1, SAXO6, SLC39A1, DNMBP, DYNLRB1, PSMA2, SLC29A1, RBP5, SCNN1A, TM2D3, PTK2, RREB1, MBD3, SHPRH, NUCB1, HNF1A, ANKRD34A, BNIP3L, SEC23IP, PRORP, LSR, CTPS1, SKI, TRAPPC8, SCML1, UBAC2, IL6R, TLR5, CSNK2A1, MAP2K1, COLGALT1, NR2F2, RASAL3, TMEM183A, KDM4B, PSMA6, DLGAP1, MAPK1, ESRRG, TP53RK, NRSN2, GLTPD2, CEP63, RAB14, TOP6BL, INTS6L, STMP1, MANEA, ATOX1, PHTF2, ZMIZ2, NABP2, IL36R, EPHA4, FBRSL1, TPI1, SLC49A4, NT5DC3, SOX13, PHKA2, USP15, MGAT1, ZNF574, SCAPER, MARK2, ARHGAP19, ARL17B, CAMTA1, KIF5B, ZNF821, TRMT5, IER5, BCKDHB, ITGA3, MANBA, ARL5A, LHPP, SPHK2, C9orf78, PROS1, ZNF75D, GGA1, GMFB, PTPRK, ASH1L, TRAP1, HOOK1, FUT4, XKR8, ZNF624, MMP24, TPST2, WARS2, AMD1, TK1, LAP3, MAGI2, ABCB8, EIF1AD, KCTD9, BORCS5, SNX13, BAG6, ATPAF2, MCF2L2, SNX5, PLEKHJ1, GAL3ST1, MRPL49, COBL, HSPA1A, SLC12A3, B3GNT2, SYNGR3, GRK4, ZFAND4, CERS6, PALM3, GGCX, ADCY4, RIC1, SLC39A13, ADRM1, TLE4, CRTC1, SIRT4, TANGO2, ADAM15, RTF1, PUM1, GTPBP4, FARSA, PDP1, JMJD1C, GUCD1, CDC27, CEP83, KMT5A, PPP1R18, NRIP1, CALR3, TOP2B, MDM4, TRIB2, HS1BP3, ATG4C, BACH2, ZNF141, NUCB2, PHLPP1, PLSCR1, HDGF, ESPN, TSEN2, KCNJ6, HSPA4L, FAT1, RPL18A, ZNF653, LAMC1, MEA1, EMD, ANKRD31, GPR108, FOXC1, POU2AF3, RFX1, PDGFB, TSKU, FIBP, SERGEF, KLF15, RAB33B, VPS35L, CNN3, NF2, KAT2B, ATP6V0E1, PATZ1, IST1, SMCO4, IRF7, CENPA, UBE2F, PDP2, PACS2, KIAA0513, IGF1R, RBCK1, TMEM51, PYCR3, NPC2, BORCS8-MEF2B, CDH2, KDM2A, UBAP1, ELMO3, MYH10, ZNF292, CPLANE2, STK4, ZNF628, MTMR6, ANKRD2, OGFR, NECAP1, TAPT1, FAM120A, CLCN2, TRIM28, SCAMP2, G0S2, ACVR1B, KLHL5, DEGS1, CMTM7, RNF5, FTH1, H2BC11, SMAD2, PACSIN2, FRMD3, SUZ12, MNT, MIEF2, STAP2, SF3B2, TRIO, NAALADL2, RPL8, RTEL1, DENND4B, ZNF69, SPPL3, KCNQ1, FBXL20, JDP2, BRWD3, DUSP2, EEIG1, PRPSAP2, ZBTB16, ST3GAL1, MPC1, GNAS, FRMD4A, RUNX2, RFK, EGFR, TES, DCTN6, EPM2A, RIPK4, CXCR4, NDUFA3, QSOX1, ZSWIM8, WBP1L, PRKN, IREB2, ACAA2, PARN, THOP1, NF1, AIF1L, RAB28, KCNJ16, SLC26A2, SOD2, NFIC, CBX8, SNX24, MINK1, ZNF438, AGAP3, MAP3K9, DTYMK, DNAJB6, CD55, NDUFV2, PI4KA, CTBP1, SMIM29, CEP152, TMEM134, CPNE3, RABGEF1, SLC2A13, BANP, SMARCA5, KANSL1, VARS1, SLC25A28, UBE2Q1, PTPRJ, KICS2, EMC2, RPSA, FUS, INO80E, RSPH1, FES, MYH9, ZNF12, TPCN2, ADIPOR1, SEC63, CISD2, YWHAQ, SREK1, PRKD2, H4C8, ADAM17, RNGTT, IFNGR1, SIRT1, B4GALT1, CCNE1, NSUN4, H2AC6, PAX8, HERPUD2, BCL3, XPO1, ZNF296, USP12, CREBL2, TPX2, TMEM127, PPARGC1A, RIC8A, MAPKAPK2, POLR1E, H3-3B, ARHGAP26, TMC8, ZNF354A, LASP1, ATN1, CDC42BPB, SEPTIN10, PSME3IP1, RAPGEF6, RBM25, PDK2, SRRM1, PPOX, SERINC5, TAMALIN, ITPK1, CDKN3, CTNNA1, CNKSR3, ZNF839, SLC4A2, DYNLT1, PFN1, ADCK2, DHRS13, TMEM253, EIF2D, NELFA, PSMG4, RRAGA, TPD52L2, SEMA4D, ABCC6, CYP4F3, MERTK, PNRC1, PCDH9, AP2A2, CYP46A1, MED17, TNFSF4, FEM1B, SEMA6A, ZNF555, MORF4L2, RAI1, ALDOA, XRCC5, MAN1B1, ARHGAP32, LRFN4, LANCL2, CEP131, RHOT2, RABGAP1, SAC3D1, AMPD2, ABCB10, SZRD1, DISP2, RAPGEF3, TK2, ODAD3, VAC14, CUL1, SNX4, MEF2A, ORAI1, PMVK, BLTP3B, C1QTNF6, GLI4, ABCG1, BICDL1, FGFR3, APLF, B4GALT4, EIF4G1, TRIM29, TTC7A, ATXN3, CTC1, ZNF680, NCAPD3, FKBP4, TMEM63A, DUSP4, SET, DNAJC11, CCDC122, MIB1, XPNPEP1, WDR13, TMEM115, DCUN1D2, IGFBP4, CHIT1, USP43, CYFIP2, PGM2L1, TAF1, HGH1, SLTM, GRK2, BCAR3, ENSA, SLC71A1, BAX, SLC25A23, USB1, ARPP19, DOCK1, MYBL1, METAP1, HSPE1-MOB4, SH2B3, FDXR, CGNL1, ATF1, MED13, TMX1, ZCCHC7, PRKD1, PPP2R5D, ZNF384, HEXIM2, ELF2, WWC2, ACADM, MSI2, TRAF3IP3, SAMM50, HSD3B7, ELP2, SRCIN1, NCEH1, QRICH1, ZNF692, UNC93B1, SEC22C, ARFGAP2, ANGEL1, CDC50B, MAP7D1, RPIA, UBC, DNAJC10, DHRS7B, GRHPR, SUPT3H, ZNRF2, PTMA, ARMC2, MAFB, CDR2, OSGIN1, RPL28, CDK20, TTF2, AKAP13, RGS3, CA11, APOLD1, PSMB1, CPNE1, PDE4C, BCL2L1, ZNF746, GPR146, P2RX4, TARBP1, TMBIM6, WDR44, MBOAT2, TOMM20, IDH2, CCDC57, EPB41L2, DDX6, PAFAH2, SH3PXD2A, PRRC2B, DDAH1, TEF, PLEKHA7, CPQ, GUK1, DENND5B, RBM47, SKP2, RNASEK, ASPH, ZNF575, BAIAP2, RUNX1, UNC45A, NT5DC2, IER2, USP24, ZSCAN22, RNPC3, SLC25A29, ZFHX3, PTPN3, LCN12, TMEM107, HNRNPA1, RALGAPA1, SLC6A12, FAM117B, NDUFAF4, H2AX, TUBA1C, IP6K2, TMEM143, FOSB, AKR1A1, LITAF, BCAS2, ATP6V1D, ASAP2, MYL3, TCIRG1, SECISBP2, ATAD2, SEC14L1, DENND3, METRNL, ZSCAN5A, MLLT10, TOP1, ANKRD49, DDIT4, STPG2, CIITA, MTG1, STARD13, CEP120, AGTRAP, ZNF592, PRKAB1, PTCD3, BPNT2, LRP2, HOXA3, ERCC1, CDC42EP1, SSPN, IFRD1, MTSS1, DCLRE1C, CDS1, CXCL14, GHITM, IFIT1, ENC1, RNF149, KIF13A, ARL6IP5, ANKRD33B, FAM20C, ZSWIM9, CBY3, PELO, SMU1, GRB10, LRBA, AMDHD2, VKORC1L1, LARP4B, ZNF77, GNPTAB, AVPI1, CDK9, ELK4, MEGF8, CES2, ABCA3, EFR3A, SPN, GAB1, ATF6B, ATP6V0A1, DPH3, KIAA2013, ZNF737, PTGES3, GBA1, USP34, C8orf82, ZFP36L1, DNAI4, ADAM10, TMCC2, PC, TMEM185B, USP27X, ACIN1, ARRDC2, FDFT1, CAMKK1, ATP5F1A, PKD2, GNG7, PEX13, NCOA4, AHDC1, ACO1, SPRED2, CNGA4, N4BP2L2, MFSD11, SRSF4, MACF1, ZBTB32, CENPH, SSX2IP, L3MBTL4, ZNF407, SUN1, SLC16A13, MED29, ZFYVE26, FNTB, IMPA2, C19orf73, KHDRBS3, SDE2, HMGN2, ZFAT, CRLF3, RBM3, CTBS, BABAM1, ACBD5, PPP1CA, SCAMP4, TNFSF13, SLC7A6OS, HPF1, RPS26, CCDC90B, OMA1, NME7, TEX13C, ZIM2, ARRDC1, APH1A, FOSL2, ADSS1, BICD2, VPS37A, CHMP4B, CMTM4, PIGL, LINS1, SOS2, PPIL4, RNF19B, TFB2M, IFFO2, RNF130, TAOK2, NPW, NR2C2, TEPSIN, KIAA0232, ZNF846, MMS19, KCTD12, PSMB9, RAB12, RAP1GAP2, NDUFS6, NUDT2, TACC1, PHKG2, APBB2, CYRIB, FKBP5, INCA1, ADAMTSL4, HADHA, TBC1D14, SNX17, PHIP, GTF2H5, TGFBR1, C11orf58, TIMM44, RASGEF1B, GINM1, PRKAG1, GMPS, TYW3, CEP85, NSD3, E2F3, EPHA7, H4C2, KMT2C, ZNF786, HERC4, QRICH2, DHRS3, HAUS8, TENT4A, ACOT11, OTUD1, BRD10, ZNF318, R3HDM2, PSMD11, ERO1A, LSM10, MGRN1, SHCBP1, SMC1A, LTBP4, RORC, LPIN3, TSC22D1, CHD9, AFMID, PXN, JADE2, TECR, PLAUR, MAP3K8, STAU2, ARAP1, MYO18A, TOM1, NAPA, MCM3, DDX39A, MRPL28, PEX10, H2BC5, ZBTB3, TCTA, GALNT2, SLC25A19, CLPX, SIAH1, MPPED2, CARMIL1, MAPKBP1, ZNF710, GINS4, HK1, RD3, MRPS9, EIF4H, BAZ1A, ATP8B3, ACVR1, RRM2, MPPE1, IGFBP7, ING4, KCNK5, SNRPE, ABCA7, FARP1, MEX3C, SLC2A8, MYO10, POLDIP3, COG8, RELB, RAB10, RASL11A, MTHFD1, NEURL1B, PIH1D1, SMDT1, NOL9, PLEKHM2, B3GALNT2, NDUFA11, RBM23, SACS, DHRS1, NAGK, DNAJC1, CBFA2T2, MYC, U2AF1L4, MLXIP, OARD1, SURF4, SLC25A39, UQCR10, PEAK1, LGALSL, PEMT, PPP2R5C, COQ8A, HIVEP1, RAB21, UBE2D3, SLC10A7, F11R, KRIT1, NMT1, KAT8, BCL7A, MBP, PUF60, C2CD3, ZNF648, MAF, USP32, STN1, RHOQ, HDAC11, SQOR, TMEM64, ZNF512B, CCDC85C, MTF1, BPGM, CLEC16A, SEPTIN7, DDOST, IDH3G, TRAPPC9, ARID3B, POP7, MED18, TSEN34, GANAB, SNX16, RRS1, MAP4K3, ADIRF, TRMT1L, ZBTB35, SLC35F5, C10orf143, FAM8A1, NGDN, TAP2, STK38L, RPS6KA1, EPOR, GIGYF2, HEATR1, IWS1, ATG3, MED30, FAM3C, SAT1, GMPR2, LAMTOR4, TRIM36, ACTR1B, TSPAN14, BAG3, CHD6, UBE2R2, GNL3, NFYB, DCBLD1, ATG10, SEMA4B, ID2, ZXDC, HINFP, GTF2E2, ADGRG1, RSF1, PRCC, ZBTB4, ANKRD26, OSBPL8, SPATA13, IFT57, XKR6, TYSND1, NAIF1, NUTF2, RPN1, RNASET2, PCIF1, LDHD, MXI1, RHOT1, IQSEC1, SNX18, ARPC4, GALC, ZDHHC17, PCNX1, NDUFS8, CHD8, SUPT20H, CDC45, CLN8, LMCD1, ATOSB, PDE6D, SERPINB8, SCRN2, RPF2, C4orf51, BIN1, TNIP1, IKZF3, PFN2, CNTROB, ELL, PPP1R12C, NIPA2, BLTP2, TMCO4, FGF9, HLA-DQB1, CD82, TTLL12, ATP9B, EML3, TMEM126B, RBM4B, EFNA5, ZNF736, GALNT1, PAXIP1, ANAPC15, AKT2, PRKAG2, UBE3A, PFKFB3, WEE1, SH3TC1, RBPJ, UQCRB, CHD1, EWSR1, SCO2, TMEM267, DPP9, BAMBI, RHOU, LENG8, CHMP7, OTUD6B, ISOC1, ANKZF1, SUPT5H, RHOG, ZFAND6, CACYBP, UQCRQ, SIK2, LRRC8D, ECSIT, SRBD1, RELCH, NTMT1, B3GNT5, HACD4, CHKA, MED13L, CDKN1A, DAG1, RNF126, H4C16, ZC2HC1A, BIRC2, PWWP2B, TNFRSF21, CYB5R3, TBX6, PSMC3, PFKM, TPT1, NAPEPLD, ADISSP, HADH, MTX1, DPF3, PROM2, VIM, MNMIP1, KCNMB4, XRN2, BMPR1A, ATP11B, FOXP2, ZSCAN31, FBXO11, AP3B1, PHLDB1, YJU2, BCLAF1, BACE2, RBMS1, KCTD2, LIPE, KCTD20, LCOR, ERH, SDC1, CLIC1, MAMSTR, IKBIP, PIP4P1, SSH1, ZNF470, CD74, MITF, OSBPL10, ZNF778, YBX1, RXRA, RHEB, PIK3CB, PRKCD, CORO7, MPDU1, HOXB8, IFT88, MKNK2, ELOVL1, GNS, TMEM91, TMEM213, GTF3A, PITPNB, TCEA1, TBC1D30, IMPDH1, RPP38, PLK2, GTF2H4, FRMD8, IMMT, STX4, UBB, DCPS, AFDN, MPRIP, ECT2, FLNA, DCAF1, EPHX2, CPNE8, ULK4, FOS, GSTZ1, MTSS2, KLF4, RNF38, ANAPC16, GDE1, RPL3, WDR36, HNRNPH1, ANO10, CHAF1A, SIPA1L3, EIF6, LRRFIP1, HSPA2, GABARAPL1, TATDN1, PIP5K1A, NFAT5, TOR3A, NUB1, LRWD1, SULT1C2, GPRC5C, RSRP1, CCDC12, TRIM38, KIAA1614, CHP1, AP1S3, NUBP1, DERL1, SEPTIN9, PET100, PDK3, CD24, ITPRID2, LARP1, AGAP1, OSER1, TMIGD3, KHSRP, HNRNPF, PPP1R3B, FBXO3, ZNF557, PAICS, MYL12B, FBXO46, EMC3, PLXDC1, CHCHD10, RNF111, VPS11, MCF2L, SLC25A44, STXBP3, SLC25A36, CDNF, KDM6B, HSP90AA1, LACTB2, ANKRD46, ACTR1A, SLC33A1, CHPT1, NUP35, SLC47A1, NHSL1, BRIP1, ENPP4, ZNF440, CLCNKB, MAFK, NOX4, MVB12A, TP53INP1, IFI30, BICRAL, PER1, CLPTM1L, NHLRC3, SF3B4, ABHD11, COXFA4, DSC2, VILL, IFNGR2, RPL37, PAN3, PHC2, ABHD6, AHCY, ARL15, TMEM65, LIMCH1, KIF27, ARL8A, NFATC2IP, MFSD12, LRRC73, BLOC1S6, CYB5A, INTS1, PDPK1, PPIB, CALML6, AFF1, P3H4, ERRFI1, SLC16A3, VSIR, P2RY6, HSPA12A, RALGDS, RNF135, TPRA1, GPD1L, USP22, SEMA3F, FLII, ARID4B, BRD8, ZMPSTE24, STARD10, BYSL, TIFA, SEMA5A, PARD6B, SIX5, AP2S1, MAPK9, ECHDC1, PRELID2, ATP5F1E, LDHB, GLCCI1, AP5Z1, C11orf65, NANS, NEMP1, RPS9, PRMT3, ENGASE, AGPAT4, TMUB2, HES7, AGO3, SMARCD2, CFDP1, PDIK1L, OCEL1, SNX27, RICTOR, GPHN, NFIX, PAPSS1, GTF2H1, PEPD, DPYD, PA2G4, INO80B, HEXB, B2M, FGFR4, USP54, HPD, ARHGAP27, SLC16A12, TNS3, LBH, ADI1, FAM107B, RAB11FIP5, PIEZO1, OSM, FMNL2, RPL13, CPSF7, CCT7, NUFIP2, IQCE, DCTN4, PARS2, FHOD3, IFIT3, MCM2, DNM1L, ANKRD9, CCHCR1, DAB2IP, TWF2, TOMM40, SUGCT, STMN1, CREBZF, VLDLR, DOCK5, SLC44A4, GNB2, STAT2, CLTRN, DLG1, DTNBP1, ARID5A, TXNDC12, INTS4, VPS4B, SARS2, SINHCAF, FAM20B, TRIM27, MIA2, PEX7, PDLIM7, DHX34, ABTB3, NOTCH1, IFT122, TPRG1, TNFAIP3, NFKB2, TENT5C, KCTD3, TFAP4, LONP1, RIF1, WASL, PRDM2, TOMM40L, ZNF444, SNX9, SPNS3, NR2F1, USP3, PARD3, DAP, KLHL31, TMEM94, SETD2, RGS2, INPPL1, KCNK1, CYCS, GPATCH8, TBCD, LYNX1, CENPC, C1orf53, ATP6V0D1, PITPNA, ST7L, GFOD1, TCAF1, MICAL1, SUGT1, SSBP4, CTSD, ZNF837, MICAL2, AAK1, TRABD, FLYWCH2, MTRR, ZNF136, IL5RA, ARID1A, NFYC, USP14, MAP1LC3B, RARA, ZNF487, GET4, DNAJC25, ZNF140, NINJ1, GGNBP2, CARHSP1, PDE10A, DARS2, CYP1B1, HSCB, APLP2, EMC7, HACL2, SMTN, SOAT1, TMX4, SSC4D, DNAL1, FRAT2, PCCB, FKBP3, ZC3H3, INTS12, PGK1, IL40, ESYT1, GMEB1, LMLN, DTWD2, CLCN3, PDIA4, IQGAP2, HYOU1, RMND5A, AHCYL1, NT5C3A, PSMD2, HSD17B12, CCND2, FBXL19, PPP2R5E, NHLRC4, CDC42EP4, HYKK, DMGDH, CRIM1, C16orf95, USP4, PLOD2, PIK3CA, NFIB, MAU2, KIFBP, RNF11, CARD8, MRPL55, NSD1, SKAP2, BKGD, SOCS3, MARK3, ABHD16A, ATP7B, BICC1, ARID1B, SLC45A3, KRABD3, FOXQ1

Column: 41467_2022_34255_MOESM8_ESM.xlsx-PT1-gene
Caption: Supplementary Data 5
Genes (758): TLN2, ZYX, ESYT2, PDLIM4, ZC3H12A, SUSD3, SCO2, ZSWIM4, PPP1R16B, AHCY, SDC1, VDR, FOXP2, SQSTM1, CARD10, THY1, PANK1, ACTG1, IBA57, SLC37A4, AGAP1, RARG, TRIM46, DSTN, MMP24, SMPDL3A, FAHD1, FZD5, MARCKS, MNMIP1, PHGDH, MAP2K7, ZFP36, TTYH3, RABIF, CDKN1A, BTG2, KCNK17, IQGAP2, HIP1, CCNL1, STX10, MINK1, SLIT2, APOE, SIPA1L3, TAGLN2, EHBP1L1, PRR36, PCK2, APRT, HOXD3, PNRC1, S100A2, CCND2, C1orf167, NIBAN2, PHF19, ZNFX1, ADRA1B, EGFLAM, EPB41L1, ACKR3, SLC1A7, CD81, LRP5, FRMD1, TEX13C, CAMSAP3, PAPPA, BICD2, FGFR3, ANKRD46, GADD45G, HPCAL1, GSN, SLC7A9, DUSP7, EGR1, SLC27A2, TNIP2, PLXND1, DAPK3, CRIM1, DAXX, GPD1, LYPLAL1, HAAO, CDV3, ACADVL, CHD3, SARDH, TM7SF3, RASSF7, NFKBIA, UGT2B7, KCNQ1, GHRHR, TMEM37, GLDC, SLC1A1, RSAD1, KCNK5, TRPA1, MAMSTR, SLC16A12, SLC26A1, PRXL2B, RHOQ, TRIM29, VASP, NECTIN2, AQP7, IL6R, ITGA3, MAL, BCL7A, ZBTB2, ARHGEF40, SLC6A19, MAFF, NRXN2, EFNA5, NRG1, TNNI1, ENTPD2, WAPL, CDHR3, TTC7B, ARHGAP24, SHCBP1, PGCKA1, SCRN2, CLN8, MYC, RELA, SSBP4, CTSD, SNX5, RRAS, SLC16A9, REL, SIGIRR, ATN1, TRAF3IP2, OGDH, HIVEP3, SLC8B1, NQO2, TSPAN9, GSE1, PAPLN, FOS, MAFB, TENM2, NDRG1, EIF6, PCK1, DRAP1, WWC1, DLC1, SHANK3, C16orf96, PBX1, EGR2, DLGAP1, IP6K3, GET4, MAN1B1, EPHB3, SLC16A3, LIN54, CTNS, HSPG2, GTF2IRD1, KIF21A, HSPA2, POLR1G, SMARCD3, ATOSB, BTBD16, ATP6V0A1, DDIT4, PLXNA2, SLC22A11, MARK4, FAM222A, OGG1, LRP2, NRARP, POLR2A, PPL, INAFM1, MGAT4B, PHF13, ZNRF2, SLC48A1, NFKB2, SNX29, CIC, ZFPM1, SPNS2, DACT3, FABP3, STAT6, SNX10, TRIB2, CIBAR1, PLEKHM2, SH2B3, ID1, CFAP410, EIF4G1, SPTAN1, LMTK3, FNBP4, TJP2, PTTG1IP, PROSER3, SEC14L1, PRDM16, ALDOB, TMEM102, CDK19, BCAR1, FARP1, PDZK1, SOD3, MPV17L2, SLC26A9, TRIM41, HS1BP3, TGFBI, QTGAL, CDK10, GRID2IP, GUK1, GPR137, CSRNP1, NPR3, CELSR2, SLC67A1, IGFBP4, NFIB, STK11, AJAP1, RNF186, SAMD5, GNAS, ANPEP, METRNL, PHLDB1, FUT6, SOX13, UPP2, PTPRJ, RASSF4, DLGAP4, HOXB8, MYO10, MATN1, DEFB1, EHMT1, NHERF1, ACTN1, PRMT2IP, USP2, ARHGEF10, CDK9, ALDH1L1, MNT, SKI, PDZK1IP1, MUC1, TMEM41A, DNAJC4, ELFN2, SCAMP2, MAPKAPK2, PWWP2B, SIL1, AHDC1, HDAC4, GPT, ACVR1, COL14A1, FGFR4, RIN2, PPP1R15A, PDK2, CDH2, GNG7, TGFBR3, EEF1D, KIAA2013, HSPB8, EVC, ARF1, MCFD2, LDLR, SSX2IP, TCF25, FAM20C, EMX1, ESPN, FIBP, NANOS3, TMEM161A, PHOX2A, RASSF1, DRC4, LMNA, PHF1, TXN2, ADCY5, VWA1, CIRBP, NCS1, IWS1, PGAP6, MAP3K8, HPN, NET1, LRRC1, TMEM176A, SLC7A7, LACTB2, ZDHHC1, MICAL3, GSPT1, RUNDC3B, NR4A2, C9orf50, NOTCH4, GNB2, COX20, HDHD3, NFATC4, CDC42EP1, KLHL21, REC8, HNF1A, CRIP2, PAX8, POLR2C, MYO7A, TEX44, LAPTM4B, TRABD2B, ZNF687, GPT2, NAT9, INAVA, CEBPB, MLXIP, TBC1D16, ACSF2, C9orf57, IQCE, DMTN, CIITA, CNOT12, PDLIM2, NAA38, TSKU, RDH5, TUBA4B, BNC2, PSAT1, SLC6A6, TRAPPC3, CMIP, HSF1, RIPOR1, MYOF, SH2D3A, EDN1, FGF9, PDXK, C12orf57, FAAP20, HS3ST3B1, ANKRD13B, SPRY4, RPLP2, HM13, PROS1, RNLS, ATF4, ALDH3A2, COG8, LRRFIP1, RARA, SCYL1, KIAA0232, C3orf52, SAMD11, SLC6A13, ALDOA, RHOBTB3, RNPEPL1, AIF1L, BBC3, RAB11FIP3, DMRTA1, SIRT4, FGD2, MEF2D, TK2, RBP5, ATG3, USH1C, SERPINA3, TCTA, ARHGEF28, SLC16A13, SHH, FBXO21, SOCS3, PLEKHA6, AAK1, GPR137B, MYL11, JUND, CDK18, HOXB3, MIOX, SLC22A8, SLC47A2, GGT1, GRID1, PHLDA2, NFIC, ABHD12, BOK, TTC7A, MYADM, ALDH1B1, GPAT3, NUP93, SLC50A1, WSB1, TRIOBP, ERRFI1, DDC, NFIX, ARRDC1, ARHGAP10, NR4A1, ETNK2, TMCO4, AP2A2, SRL, KLHDC7A, BICC1, SMIM24, KRT80, B4GALT4, ARHGAP4, PLAUR, NCAPH2, KIFC3, TPCN1, BACE2, REV3L, POR, ATF3, BCAT2, UNC5CL, ARID4B, TRPV4, GUCD1, HSPA12A, IMPA2, UQCRHL, HDAC7, SLC3A1, TGFB1I1, FLNB, CAT, PALM3, TFCP2L1, RXRA, NR4A3, IL17RB, FBXO24, KBTBD11, GATM, C2orf42, SLC28A1, ALDH4A1, HPD, GTPBP2, SHMT1, HSD11B1L, CLIC1, GAS2L1, BCAP31, SLC2A9, PLEKHA7, MRPS23, EPB41L3, BICDL1, ABCA1, LIF, PLEKHG6, PLEKHG3, HSPB7, HRAS, EPS15L1, FBXL22, SEMA3F, NOX4, MICALL2, BNIP3L, MYOM3, ANKMY1, CCDC9, SSH1, ADAMTSL4, SMURF1, RTN4, KLF16, RIPK4, PLLP, PPARGC1B, EGLN2, SKIDA1, KLF13, RAB8A, MAFK, GLI3, TSEN54, ACVR1B, JDP2, ERBB3, PKHD1, RGL2, CCDC106, HNF4A, KHK, CXCL14, TNFRSF19, TENT5B, GALNT14, FLNA, NOTCH1, H3-3B, EPHA7, NHS, HES7, SMTNL2, PLEKHO2, FHOD3, SLC25A42, DUS3L, PFKFB3, S100A10, S100A6, TMEM95, B4GALT1, WWOX, HOOK2, NXNL2, PGM1, PLK3, SNN, VPS18, MAF, PMEPA1, HES4, KLF4, TNFRSF12A, GLYATL1, PFN1, RTEL1, MTCL2, ZEB2, CTDSPL, PRUNE2, FOSL2, AGAP3, MYCN, RAB1B, TOM1L1, ANKRD33B, ANP32E, TMSB10, CBX8, CCDC12, ACTB, L3MBTL4, SLC5A10, TUBB3, AGRN, SEPTIN9, TLE2, TBC1D24, PTH1R, TLE3, ZBTB7A, ASS1, TYK2, PLXNB2, PLEC, BAIAP2, GGA1, WDR1, C5orf15, SAXO4, DUSP5, EMD, HLF, AQP11, RREB1, BCL3, KDM6B, HOXA3, RUSF1, POU5F1, EMB, RETREG1, TMEM135, NCOR2, AMBP, UNK, AHNAK, CD63, BAHCC1, PHF12, RNH1, BIN1, PACSIN3, SLCO4C1, ARF4, OSBPL3, LRRC75B, SERINC5, DAB2IP, CELSR3, CYP8B1, SLC39A13, MECOM, PKM, SAMD4B, CDH23, GLIS1, PRDX2, ATP2B4, ZNF697, TMEM263, FCHSD2, XPR1, MYO1C, IQGAP1, PIBF1, IL17RD, GSDMA, RHPN2, HOXB2, SLC12A7, RAB39A, FOSB, HGD, BTBD19, ACADM, PPP2CB, TCF7L1, SPHK2, ABCC6, PCLO, PRSS36, TTBK1, PEPD, TJP1, PKDCC, TFEB, TNIK, ZNF608, SEC16A, ACSM1, PLA2G6, AK4, EVA1A, SPNS3, SLC9A5, RUNX1, IRX5, RAB34, SLC47A1, S100A11, MTARC2, DAZAP1, SFN, MAT2A, MYH9, PRKN, SALL1, TBC1D10A, AHNAK2, AFF1, PDLIM7, DOP1B, ANKRD2, IGF1R, AGPAT3, LTBP4, NFKBIE, CRYL1, ACOX2, NNMT, NKAIN4, PARD3, SF1, ACOT11, SLC34A1, ZNF438, DENND3, SLC27A1, IER3, ZNF395, SLC49A3, LRRC37A3, SACK1G, SLC4A4, VIM, TMEM87B, GULP1, TRHDE, PRXL2A, TNS3, LPAR5, UGT1A7, CNOT9, GIPC2, SLC16A5, ZNF467, IHH, DDR1, DUSP1, CNKSR3, TRIM26, TPCN2, MRTFA, AGXT2, DOK7, DPY19L1, GADD45B, CX3CL1, AKR1C3, MZF1, CRLS1, PPP1R14C, ST6GALNAC4, PRKAG2, H2AX, RIC8A, A4GALT
